Paper: PMC6826404
Gene lists read by software from the paper's tables and supplementary files (Rummagene). Names were converted to human gene symbols, whatever the organism studied; row order is not kept.

Column: genes-10-00795.nxml--mRNA
Caption: and seven mRNAs interacting with these four miRNAs formed twelve ceRNA interactions (Figure 6, **Table 2**)  The crucial ceRNA InteractionsRASD1FOXO6ENSGALT00000043224ENSGALT00000050730JAM3GPR133CLDN1TMEM123
Genes (6): RASD1 CLDN1 JAM3 FOXO6 ADGRD1 TMEM123
